Paper: PMC5390115 (part 21 of 38)
Source: Rummagene, which extracts columns of genes from supplementary tables. Genes are given as human symbols even where the study used another organism, and not in the table's order.

Column: mmc5.xlsx-H1-EC1-Unnamed_17
Genes (1358): A4GALT, ABCA13, ABCA6, ABCA8, ABCC3, ABCC4, ABCC6, ABI3BP, ABTB1, ACHE, ACOT1, ACOT2, ACOX2, ACSF2, ACSL1, ACSM5, ACSS3, ACTA1, ACTC1, ACTG2, ACTL10, ACTN2, ACTN3, ADAM33, ADAMTS12, ADAMTS14, ADAMTS15, ADAMTS2, ADAMTS6, ADAMTSL1, ADAMTSL3, ADAMTSL4, ADCY3, ADGRB2, ADIRF, ADM2, ADORA1, ADRA2C, AEBP1, AGAP4, AGPAT2, AGT, AGTR1, AHNAK2, AIF1L, AIFM2, AK5, AKR1B1, AKR1B10, AKR1C1, AKR1C2, AKR1C3, ALCAM, ALDH1A3, ALDH1L2, ALDH3A1, ALDH3B1, ALPK2, AMOTL2, AMPH, ANGPT1, ANGPTL4, ANKH, ANKRD34A, ANKRD35, ANPEP, APCDD1L, APLP1, APOBEC2, APOBEC3C, APOBEC3G, APOC1, APOE, AQP3, ARC, AREG, ARHGAP10, ARHGAP22, ARHGAP6, ARHGEF25, ARHGEF4, ARMC12, ARNT2, ARPP21, ARRDC4, ARSI, ARSJ, ARSL, ASAP3, ASB5, ASIC1, ASPH, ASPHD1, ASS1, ATOH8, ATP1A2, ATP5MF-PTCD1, ATRNL1, AVPI1, AXL, B3GNT9, B4GALNT4, BAIAP2L1, BCL2A1, BCL6, BDKRB1, BDKRB2, BDNF, BEGAIN, BEND6, BEST1, BGN, BHLHE41, BHMT2, BICC1, BIRC3, BLVRA, BMP2, BMP4, BMPR1A, BMPR1B, BNC2, BRINP2, BRSK1, BTN3A3, C10orf90, C12orf75, C14orf132, C16orf89, C1QL1, C1QTNF1, C1QTNF7, C1R, C1S, C2, C4A, C7, C8orf44-SGK3, CA11, CA12, CA9, CABYR, CACNA1A, CACNA1G, CACNA1H, CACNA1S, CACNA2D1, CACNG1, CADM2, CADPS, CALHM2, CAMK1G, CAMK2A, CAMK2B, CAMK2D, CAMK2N1, CAND2, CARD16, CARNS1, CASP1, CASQ2, CASS4, CATSPERT, CAV3, CBLN2, CBLN3, CBR1, CBR3, CCBE1, CCDC102B, CCDC110, CCDC136, CCDC68, CCDC8, CCDC80, CCDC88B, CCDC9B, CCN2, CCN4, CD248, CD302, CD4, CD44, CD68, CD79A, CDC25B, CDC50B, CDCA7L, CDCP1, CDH11, CDH15, CDH4, CDH6, CDK14, CDK6, CDKN2A, CDNF, CDO1, CDRT4, CDX1, CEBPB, CEBPD, CEMIP, CEND1, CEP170B, CEP70, CERCAM, CERKL, CES4A, CFB, CFD, CFH, CFTR, CHGA, CHGB, CHI3L1, CHI3L2, CHN1, CHPF, CHRD, CHRNA1, CHRND, CHRNG, CHST2, CISH, CKM, CLCA2, CLDN11, CLEC3B, CLIP4, CLMP, CLSTN2, CLU, CMBL, CMKLR1, CNIH2, CNN1, CNTNAP3, COL12A1, COL14A1, COL16A1, COL19A1, COL1A1, COL1A2, COL22A1, COL24A1, COL26A1, COL3A1, COL4A5, COL4A6, COL5A3, COL6A1, COL6A2, COL6A3, COL7A1, COL8A1, COL8A2, COL9A2, COL9A3, COLEC11, COLGALT2, COMMD3-BMI1, COMT, COPZ2, COX6A2, COX7A1, COXFA4L2, CPE, CPEB1, CPED1, CPNE7, CPS1, CPZ, CRABP1, CRABP2, CRISPLD2, CRYAB, CSDC2, CSF1, CSPG4, CSRP3, CST1, CST2, CST3, CTF1, CTHRC1, CTSF, CTSK, CTSL, CUEDC1, CUZD1, CX3CL1, CXCL12, CXCL3, CYB5R2, CYBRD1, CYGB, CYP1B1, CYP26B1, CYP3A7, CYP4X1, CYS1, DAAM2, DACT1, DACT3, DBP, DCBLD2, DCLK1, DCN, DDIT3, DDR1, DDR2, DDX43, DENND2D, DEPDC7, DERL3, DES, DGAT2, DHX58, DIO2, DIRAS1, DIRAS3, DKK1, DKK2, DKK3, DLG3, DLG5, DLX2, DMBT1, DMD, DMKN, DNAH5, DNAI3, DNAJC12, DNAJC6, DNM1, DOCK10, DOCK7, DOK7, DRC10, DSE, DSEL, DTX3, DUSP2, DYNC1I1, EBF2, ECHDC2, ECHDC3, ECM2, EDNRA, EEF1A2, EFHC2, EFHD1, EFS, EGFR, EGR1, EGR2, EGR3, EHD3, ELF3, ELFN2, ELN, ELOVL4, EMILIN1, EMP2, EMP3, ENO3, ENOX1, ENPP2, EPB41L3, EPB41L4B, EPHA4, EPHB2, EPHB6, EPHX1, EPS8, EPSTI1, ERBB2, ERBB3, EREG, ERMP1, ERRFI1, ESPNL, ETFB, ETV1, EXTL1, EYA4, F10, F13A1, F3, FABP3, FAH, FAIM2, FAM110B, FAM131B, FAM13A, FAM13C, FAM149A, FAM167A, FAM180A, FAM20A, FAM20C, FAP, FAT1, FAT2, FBF1, FBLN1, FBLN2, FBLN5, FBXO2, FBXO32, FBXO44, FERMT1, FGF1, FGF14, FGF2, FGF5, FGF7, FGFBP2, FGFR4, FGFRL1, FHL1, FHL2, FIBCD1, FIBIN, FILIP1L, FITM1, FKBP11, FLNC, FLRT2, FLRT3, FLT3LG, FLVCR2, FMOD, FN1, FNDC5, FOXC1, FOXC2, FOXD1, FOXD2, FOXF1, FOXF2, FOXL1, FOXP1, FOXP4, FOXQ1, FRMD6, FRZB, FST, FSTL3, FTH1, FXYD1, FXYD2, FZD1, FZD2, FZD7, G0S2, G6PD, GABBR1, GABRA2, GADD45B, GADD45G, GAL, GAL3ST4, GALNT5, GAMT, GAREM1, GAS6, GAS7, GATM, GBP1, GBP3, GDF10, GDF15, GDF5, GDNF, GEM, GFAP, GFPT2, GGT1, GGT5, GGTLC2, GJA3, GJB2, GK, GLI1, GLI2, GLIPR1, GLIPR2, GLIS1, GLRB, GLT8D2, GNG12, GOLGA8B, GP1BB, GPAT2, GPC1, GPM6B, GPNMB, GPR153, GPR176, GPRASP1, GPRC5A, GREM1, GRIA4, GRIN2C, GSTM2, GSTM5, GSTT2, GXYLT2, H1-2, H2AC18, H2AC19, H2AC6, H2BC12, H2BC18, H2BC21, H2BC5, HAAO, HAGHL, HAPLN3, HAS2, HCN2, HDDC2, HECW1, HES6, HEYL, HGF, HIC1, HJV, HLF, HMGA1, HMMR, HOXA2, HOXA3, HOXA5, HOXA7, HOXB2, HOXB3, HRC, HRH1, HS3ST3A1, HSBP1L1, HSD11B1, HSPA12A, HSPA2, HSPB2, HSPB3, HSPB6, HSPB7, HTR2B, HTRA1, IAH1, ICAM4, ICAM5, ID1, IFI30, IFI35, IFI44, IFI44L, IFIT1, IFIT2, IFITM1, IFITM10, IGDCC4, IGF2, IGFBP5, IGFBP6, IGFBP7, IGFN1, IGSF8, IKBKE, IL11, IL17B, IL17RC, IL1R1, IL21R, IL36R, IMPA2, INA, INHBA, INMT, INSC, IP6K3, IQSEC2, IRAG2, IRF2BPL, IRS2, IRX2, IRX3, ISLR, ITGA10, ITGA11, ITGA7, ITGB4, ITGB6, ITGB8, ITGBL1, ITPKA, JAKMIP2, JAM2, JSRP1, KAZALD1, KCNC1, KCND2, KCNE4, KCNE5, KCNIP2, KCNJ6, KCNJ8, KCNK12, KCNK2, KCNMA1, KCNN4, KCNT2, KDELR3, KIAA0408, KIAA1614, KIAA1755, KLF10, KLF4, KLHL31, KLHL38, KLHL41, KLKB1, KLRC2, KLRC3, KLRC4-KLRK1, KLRK1, KRABD1, KREMEN1, KY, KYNU, LAMA1, LAMA2, LAMB3, LAMC3, LARP6, LCNL1, LDB3, LEF1, LGALS1, LGALS3, LGALS3BP, LGI4, LHFPL6, LIF, LIMS2, LIN7B, LITAF, LMO7, LMOD1, LMOD2, LMOD3, LOC728392, LOX, LOXL1, LOXL3, LOXL4, LPAR1, LRFN5, LRIG1, LRP1, LRP11, LRP1B, LRP4, LRP5, LRRC1, LRRC17, LRRC8E, LRRN3, LRRN4CL, LRRTM2, LSAMP, LSP1, LTBP3, LTBP4, LUM, LY6E, LY6K, LYNX1, LYPD1, LYPD3, LZTS1, MAB21L1, MAB21L2, MAFB, MAGED4B, MAMDC2, MAMSTR, MAOA, MAP1A, MAP3K20, MAP3K5, MAPK10, MAPK15, MATN2, MCHR1, MDGA1, MEDAG, MEGF10, MELTF, MEOX2, MEST, METRNL, MFAP4, MFSD2A, MGARP, MGAT3, MGLL, MGP, MGST1, MICOS10-NBL1, MITF, MLIP, MLPH, MMP11, MMP17, MMP19, MMP23B, MMP3, MORC4, MOXD1, MPZ, MR1, MRAS, MRC2, MRGPRF, MSC, MSX2, MT1A, MT1E, MT1F, MT1G, MT1H, MT1M, MT1X, MT2A, MTCL1, MTMR11, MTUS1, MUC17, MUSTN1, MVP, MXRA5, MXRA8, MYBL1, MYBPC1, MYBPC2, MYBPH, MYC, MYCBPAP, MYF5, MYH3, MYH7, MYH8, MYL1, MYL11, MYL4, MYL9, MYMK, MYO18B, MYOCD, MYOD1, MYOF, MYOG, MYOM1, MYOM3, MYOT, MYOZ1, MYPN, NACAD, NAV3, NBL1, NCAM1, NCS1, NEB, NECAB1, NECAB2, NECAB3, NEFM, NEGR1, NENF, NET1, NEURL2, NEXN, NFATC4, NFIA, NFIC, NFIX, NGEF, NHS, NIBAN1, NIM1K, NKAPL, NKD1, NKD2, NKX3-1, NKX6-1, NME1-NME2, NNMT, NOG, NOL3, NOTCH2, NOTUM, NPC1L1, NPNT, NPTX1, NPTXR, NPW, NR0B1, NR1D1, NR1H3, NR2F1, NR2F2, NR4A2, NRIP2, NRK, NRXN2, NSG1, NSMCE1, NTM, NTN1, NTN4, NTNG2, NTRK3, NTSR1, NUMBL, NUPR1, NXPH4, OCIAD2, OLAH, OLFM2, OLFML1, OLFML2A, OLFML2B, OLFML3, ORMDL3, OSBPL1A, OSBPL5, OSBPL6, OSR1, OSR2, OTOF, OXER1, P2RX4, P2RX6, P3H3, P4HA3, PABPC1L, PACSIN1, PACSIN3, PADI2, PAG1, PAK1, PALLD, PALM2AKAP2, PALMD, PAMR1, PAPLN, PAPPA, PAQR5, PARD3, PARD6G, PARP8, PAX8, PCBP3, PCDH18, PCDH7, PCDHGA12, PCDHGA2, PCDHGA3, PCDHGA4, PCDHGA5, PCDHGA6, PCDHGA7, PCDHGB3, PCDHGB5, PCDHGC5, PCNX2, PCOLCE, PDE4A, PDE4DIP, PDE5A, PDGFC, PDGFRA, PDGFRB, PDGFRL, PDLIM3, PDLIM4, PDZRN3, PEG10, PELI3, PER3, PEX2, PGA5, PGBD5, PHKA1, PHLDB3, PIANP, PID1, PIDD1, PIF1, PIK3R2, PIP4K2C, PIP5KL1, PITX3, PKDCC, PKNOX2, PKP1, PLA2G4A, PLA2R1, PLAAT4, PLAC9, PLAT, PLCD4, PLCE1, PLCH2, PLEKHA4, PLEKHA6, PLEKHF1, PLEKHG4, PLEKHH2, PLOD2, PLPP7, PLPPR4, PLSCR4, PLTP, PLXDC1, PLXDC2, PLXNC1, PMAIP1, PMM1, PNMA6A, PODN, PODXL2, POLR1E, POLR3GL, POMC, POSTN, POU3F1, PPARG, PPFIBP2, PPIF, PPL, PPP1R14A, PPP1R1B, PPP1R3C, PRDM8, PRG4, PRICKLE2, PRKAA2, PRKCA, PRPH2, PRR16, PRRT3, PRRT4, PRRX1, PRRX2, PRSS12, PRSS35, PSAT1, PSD, PSD4, PSMB8, PSMB9, PSMG4, PSRC1, PTGDR2, PTGDS, PTGER2, PTGER4, PTGES, PTGFR, PTGIR, PTGIS, PTGS1, PTH1R, PTN, PTPN13, PTPN3, PTPRJ, PTPRN, PTPRO, PTPRS, PTX3, PXYLP1, PYCR1, PYGM, PYROXD2, QPRT, RAB26, RAB27B, RAB36, RAB3IL1, RADIL, RAI2, RAMP1, RANBP3L, RAPSN, RARB, RARRES2, RASD2, RASL10B, RASL11A, RASL11B, RASL12, RBFOX1, RBP1, RDH10, REEP2, REM1, RET, RFLNA, RGS11, RGS17, RGS2, RGS4, RGS9, RHOD, RIMBP3B, RIPOR3, RNASEH2B, RNASEL, RNF112, RNF175, RNF212, ROBO3, ROR2, RRAD, RTN4RL1, RUNX1, RUNX2, RWDD2B, RYR1, S100A6, S1PR3, SAMD11, SCARA3, SCARB2, SCARF2, SCG2, SCG5, SCN1B, SCN4A, SCN4B, SCN5A, SCN7A, SDC1, SDC2, SDC4, SDCBP, SDK1, SECTM1, SELENBP1, SELENOM, SEMA3A, SEMA3B, SEMA3C, SEMA3D, SEMA5A, SEPTIN11, SEPTIN4, SEPTIN5, SEPTIN6, SERPINA3, SERPIND1, SERPINE1, SERPINE2, SERPINF1, SERTAD4, SESN3, SFRP1, SFRP2, SGCA, SGCD, SGIP1, SGK1, SGMS2, SGPP1, SHANK2, SHB, SHC4, SHD, SHISA2, SHISA4, SHOX2, SHROOM3, SIDT1, SIRPB1, SIX1, SIX2, SIX4, SLAMF8, SLC14A1, SLC15A3, SLC16A12, SLC16A6, SLC1A1, SLC1A3, SLC22A5, SLC29A4, SLC30A10, SLC37A1, SLC38A3, SLC38A4, SLC38A6, SLC39A4, SLC43A2, SLC4A3, SLC67A1, SLC6A1, SLC6A12, SLC6A13, SLC6A15, SLC6A7, SLC6A8, SLC6A9, SLC7A14, SLC7A5, SLC7A8, SLC9A9, SLFN11, SLITRK2, SLITRK6, SLN, SMAD7, SMARCD3, SMIM10, SMIM3, SMO, SMOC1, SMPD1, SMPX, SMTNL2, SMYD1, SNAI1, SNAP25, SNCA, SNCAIP, SNED1, SNTA1, SNTB1, SNX32, SOBP, SOD3, SORCS2, SOX9, SP110, SP140L, SPARCL1, SPATA13, SPATS2L, SPEG, SPESP1, SPIN2A, SPIRE2, SPOCD1, SPOCK1, SPON2, SPSB1, SPTLC3, SQOR, SRGAP3, SRGN, SRL, SRPK3, SRPX2, SRRM3, SSC5D, SSH3, SSPN, ST6GALNAC2, ST8SIA1, STAC3, STAMBPL1, STBD1, STC2, STEAP3, STIMATE-MUSTN1, STK17B, STMN3, STRA6, STX1B, STXBP6, SUGCT, SUSD2, SUSD5, SVEP1, SYNC, SYNDIG1, SYNGR1, SYNGR3, SYNM, SYNPO2, SYNPO2L, SYPL2, SYT7, SYTL2, SYTL5, TAF7L, TAGLN, TAP1, TAPBPL, TBC1D2, TBC1D3, TBX1, TBX15, TBX18, TBX2, TBX4, TBX5, TCEA3, TCF21, TCF7, TEAD3, TEF, TENM4, TENT5A, TENT5B, TENT5C, TEX101, TF, TFAP2C, TFB1M, TFEB, TFF3, TFPI2, TGFB2, TGFB3, TGFBI, THBS2, TIAM2, TICAM2, TIMP1, TIMP4, TIPE3, TK2, TLCD1, TLR2, TLR4, TMEFF2, TMEM100, TMEM108, TMEM119, TMEM132D, TMEM158, TMEM171, TMEM198, TMEM200B, TMEM200C, TMEM26, TMEM35A, TMEM54, TMEM59L, TMEM8B, TMT1A, TMTC1, TNC, TNFAIP6, TNFRSF11B, TNFRSF12A, TNFRSF19, TNFRSF21, TNFRSF6B, TNFSF11, TNFSF13B, TNNC1, TNNC2, TNNI1, TNNI2, TNNT1, TNNT2, TNNT3, TP63, TPBG, TPCN1, TPM2, TRANK1, TREM1, TREM2, TRHDE, TRIB2, TRIL, TRIM22, TRIM4, TRIM55, TRIM62, TRIM72, TRNP1, TRPA1, TRPC4, TRPC6, TRPS1, TRPV4, TSLP, TSPYL2, TSPYL5, TTC39B, TTC39C, TTN, TUB, TUBA8, TWIST1, TWIST2, TXNIP, UAP1, UAP1L1, UBA7, UCN2, UCP2, UNC45B, USP18, VASH2, VASN, VAT1L, VCAM1, VCAN, VDR, VEGFA, VGF, VGLL2, VGLL3, VPS37D, VSIG10L, VSNL1, VSTM4, VWA1, WFDC1, WFIKKN1, WFIKKN2, WLS, WNT11, WNT16, WNT4, WNT5A, WNT5B, ZCCHC12, ZCCHC24, ZFHX4, ZFP3, ZIC1, ZIC2, ZIC4, ZIC5, ZMAT3, ZNF385A, ZNF385D, ZNF397, ZNF454, ZNF503, ZNF528, ZNF558, ZNF560, ZNF662, ZNF880, ZP1, ZP3

Column: mmc5.xlsx-H1-EC1-Unnamed_18
Genes (1427): A4GALT, ABAT, ABCA13, ABCA6, ABCA8, ABCC3, ABCC4, ABI3BP, ACHE, ACOT2, ACOX2, ACSS3, ACTA1, ACTC1, ACTG2, ACTN2, ACTN3, ACVR1C, ADAM33, ADAMTS12, ADAMTS14, ADAMTS15, ADAMTS2, ADAMTS6, ADAMTSL1, ADAMTSL3, ADAMTSL4, ADAP2, ADCY3, ADGRA3, ADGRB1, ADGRB2, ADGRD1, ADGRE2, ADIRF, ADORA1, ADPRHL1, AEBP1, AFAP1L2, AFF3, AGPAT2, AGT, AGTR1, AHNAK2, AIF1L, AIFM2, AK5, AKR1B10, AKR1C1, AKR1C2, AKR1C3, ALCAM, ALDH1A3, ALDH1L2, ALDH3A1, ALDH3B1, ALDOC, ALPK1, ALPK2, AMIGO2, AMOTL2, AMPH, ANGPT1, ANGPTL4, ANK2, ANKH, ANKRD1, ANKRD34A, ANKRD35, ANO1, ANO4, ANPEP, ANTXR1, AOX1, APCDD1L, APLP1, APOBEC2, APOBEC3C, APOBEC3G, APOE, ARC, AREG, ARHGAP10, ARHGAP20, ARHGAP22, ARHGAP6, ARHGEF25, ARHGEF4, ARNT2, ARPP21, ARRDC4, ARSI, ARSJ, ARSL, ASAP3, ASB5, ASIC1, ASPH, ASPN, ASS1, ASTN1, ATAD2, ATOH8, ATP10A, ATP10D, ATP13A3, ATP1A2, ATP1B4, ATP2A1, ATP8B1, ATP9A, ATRNL1, AVPI1, AXL, B3GALT2, B3GNT9, B4GALNT3, B4GALNT4, BAG2, BAIAP2L1, BDKRB1, BDKRB2, BDNF, BEND6, BEST1, BHLHE41, BHMT2, BICC1, BIRC3, BLVRA, BMI1, BMP2, BMP4, BMP7, BMPR1A, BMPR1B, BNC2, BRINP2, BRSK1, BTN3A3, C10orf71, C12orf75, C14orf132, C16orf89, C1QL1, C1QTNF1, C1QTNF7, C1R, C1S, C2, C2CD2, C4B, C6orf132, C7, C8orf44-SGK3, CA12, CA9, CABYR, CACNA1A, CACNA1G, CACNA1H, CACNA1S, CACNA2D1, CACNB1, CACNG1, CADM2, CADPS, CALB2, CALD1, CALHM2, CAMK1G, CAMK2A, CAMK2B, CAMK2N1, CAMK4, CAND2, CAPN3, CAPN6, CARD16, CARNS1, CASP1, CASQ2, CASS4, CAV3, CBLN2, CBLN3, CBR1, CCDC102B, CCDC136, CCDC141, CCDC144A, CCDC68, CCDC8, CCDC80, CCDC9B, CCN1, CCN2, CCN4, CCN5, CCNE1, CD248, CD27, CD302, CD4, CD44, CD68, CDC25B, CDC50B, CDCP1, CDH11, CDH15, CDH17, CDH24, CDH4, CDH6, CDK14, CDK6, CDKN2A, CDKN2C, CDO1, CEBPB, CEMIP, CEND1, CENPF, CEP170B, CERCAM, CES1, CES4A, CFB, CFH, CFTR, CHGA, CHGB, CHI3L1, CHI3L2, CHN1, CHPF, CHRD, CHRM2, CHRNA1, CHRND, CHRNG, CHST2, CILP, CKM, CKMT2, CLCA2, CLDN11, CLEC3B, CLGN, CLIP4, CLMN, CLMP, CLSTN2, CLU, CMBL, CMKLR1, CMYA5, CNIH2, CNN1, CNNM2, CNTN3, CNTNAP1, CNTNAP3, CNTNAP3B, COL12A1, COL14A1, COL16A1, COL19A1, COL1A1, COL1A2, COL21A1, COL22A1, COL24A1, COL26A1, COL3A1, COL4A5, COL4A6, COL5A1, COL5A3, COL6A1, COL6A2, COL6A3, COL7A1, COL8A1, COL8A2, COL9A2, COL9A3, COLGALT2, COPZ2, COX6A2, COX7A1, COXFA4L2, CPA4, CPE, CPEB1, CPED1, CPNE7, CPS1, CPZ, CRABP1, CRABP2, CRISPLD2, CRYAB, CRYZ, CSDC2, CSF1, CSMD3, CSPG4, CSRP3, CST1, CST2, CST3, CTF1, CTHRC1, CTSF, CTSK, CTSL, CUEDC1, CX3CL1, CXCL12, CYB5R2, CYBRD1, CYGB, CYP1B1, CYP26B1, CYP3A7, CYP4X1, CYS1, DAAM2, DACT1, DACT3, DCBLD2, DCHS2, DCLK1, DCN, DDR1, DDR2, DDX43, DEPDC7, DERL3, DES, DGAT2, DGKI, DHX58, DIO2, DIP2C, DIRAS1, DIRAS3, DKK1, DKK2, DKK3, DLG3, DLG5, DLL1, DLX2, DMBT1, DMD, DMKN, DNAH11, DNAH5, DNAI3, DNAJB4, DNAJC12, DNER, DNM1, DOCK10, DOCK5, DOCK7, DOK7, DPP4, DSC3, DSE, DSEL, DTX3, DUSP2, DYNC1I1, EBF2, EBF4, ECHDC2, ECHDC3, ECM2, EDIL3, EDNRA, EEF1A2, EFEMP1, EFHD1, EFS, EGFR, EGR1, EGR2, EGR3, EHD3, ELFN2, ELN, ELOVL3, ELOVL4, EMILIN1, EMP2, ENO3, ENOX1, EPB41L3, EPB41L4B, EPHA4, EPHB2, EPHX1, EPS8, ERAP1, ERBB2, ERBB3, EREG, ERICH3, ERMP1, ERRFI1, ESPNL, ETV1, EXTL1, EYA4, F10, F13A1, F3, FABP3, FAH, FAIM2, FAM110B, FAM131B, FAM13A, FAM13C, FAM167A, FAM180A, FAM20A, FAM20C, FAP, FAT1, FAXC, FBLN1, FBLN2, FBLN5, FBN1, FBN2, FBXO2, FBXO32, FBXO44, FCGBP, FERMT1, FGF1, FGF14, FGF2, FGF5, FGF7, FGFBP2, FGFR4, FGFRL1, FGGY, FHL1, FHL2, FIBCD1, FIBIN, FILIP1L, FITM1, FKBP11, FKBP7, FLNC, FLRT2, FLVCR2, FMN1, FMOD, FN1, FNDC5, FOXC2, FOXD1, FOXD2, FOXF1, FOXF2, FOXL1, FOXP1, FOXP4, FOXQ1, FRMD6, FRY, FRZB, FST, FTH1, FXYD1, FZD1, FZD2, FZD7, G0S2, GABBR1, GABRA2, GABRB1, GADD45B, GADD45G, GAL, GAL3ST4, GALNT10, GALNT5, GAREM1, GAS2, GAS6, GAS7, GATM, GBP1, GBP3, GDF15, GDF5, GDNF, GEM, GFPT2, GGT1, GGT5, GGT7, GHDC, GJA3, GJB2, GK, GLI1, GLI2, GLIPR1, GLIPR2, GLIS1, GLRB, GLT8D2, GNG12, GOLGA8B, GP1BB, GPC1, GPER1, GPM6B, GPNMB, GPR153, GPR176, GPR37, GPRASP1, GPRC5A, GPSM2, GPX3, GREM1, GRIA4, GRIP2, GSTM2, GSTM5, GSTT2B, GTF2H2C_2, GTF2IRD2, GXYLT2, H2AC6, H2BC18, HAAO, HAGHL, HAS2, HCN2, HECW1, HES6, HEYL, HFE, HGF, HIC1, HJV, HMGA1, HOXA2, HOXA3, HOXA5, HOXB2, HOXB3, HOXB4, HRC, HRH1, HS3ST3A1, HS6ST2, HSBP1L1, HSD11B1, HSPA12A, HSPA2, HSPA4L, HSPB2, HSPB3, HSPB6, HSPB7, HTR2B, HTRA1, IAH1, ICAM5, ID1, IFI30, IFI44, IFI44L, IFIT1, IFIT2, IFITM1, IFITM10, IGDCC4, IGF2, IGFBP5, IGFBP6, IGFBP7, IGFN1, IGIP, IKBKE, IKZF4, IL11, IL12A, IL17B, IL17RC, IL1R1, IL21R, IL36R, IL7R, IMPA2, INA, INHBA, INMT, INSC, INSYN2A, IP6K3, IQSEC2, IRF2BPL, IRS2, IRX2, IRX3, ISLR, ITGA10, ITGA11, ITGA7, ITGA8, ITGB3, ITGB4, ITGB6, ITGB8, ITGBL1, JAKMIP2, JAM2, JSRP1, KAZALD1, KCNA1, KCNA3, KCNC1, KCND2, KCNE4, KCNE5, KCNG1, KCNJ6, KCNK2, KCNMA1, KCNN4, KCNQ4, KDELR3, KDF1, KIAA1614, KIAA1755, KIF18B, KIF23, KLF4, KLHL23, KLHL30, KLHL31, KLHL40, KLHL41, KLRC3, KLRK1, KRABD1, KREMEN1, KREMEN2, KRT7, KY, LAD1, LAMA1, LAMA2, LAMB3, LAMC2, LAMC3, LARP6, LAYN, LCNL1, LDB3, LEF1, LGALS1, LGALS3, LGALS3BP, LGI4, LGR6, LIF, LIMS2, LITAF, LMO7, LMOD1, LMOD2, LMOD3, LNPK, LOC728392, LOX, LOXL1, LOXL3, LOXL4, LPAR1, LRFN5, LRIG1, LRP1, LRP11, LRP1B, LRP5, LRRC1, LRRC17, LRRK2, LRRN1, LRRN3, LRRN4CL, LRRTM2, LSAMP, LSP1, LTBP2, LTBP3, LTBP4, LUM, LY6E, LYNX1, LYPD1, LZTS1, MAB21L1, MAB21L2, MAGED4, MAGED4B, MAMDC2, MAOA, MAP1A, MAP3K20, MAP3K5, MAPK10, MAPK15, MATN2, MATN3, MB, MBNL3, MBOAT1, MCTP2, MDGA1, MEDAG, MEGF10, MEOX2, MEST, METRNL, MFAP4, MGARP, MGAT3, MGLL, MGP, MGST1, MICOS10-NBL1, MITF, MKI67, MLPH, MMP11, MMP17, MMP19, MMP23B, MMP3, MORC4, MOXD1, MPP2, MPZ, MR1, MRAP2, MRAS, MRC2, MRGPRF, MSC, MSX2, MT1A, MT1E, MT1G, MT1M, MT1X, MT2A, MTCL1, MTMR11, MUSK, MUSTN1, MVP, MXRA5, MXRA8, MYBL1, MYBPC1, MYBPC2, MYBPH, MYC, MYF5, MYH2, MYH3, MYH7, MYH8, MYL1, MYL11, MYL4, MYL5, MYL9, MYMK, MYO15A, MYO18B, MYO1F, MYOCD, MYOD1, MYOF, MYOG, MYOM1, MYOM2, MYOM3, MYOT, MYOZ1, MYOZ2, MYPN, NAALADL2, NACAD, NAV3, NBL1, NBPF10, NCAM1, NCOA7, NCR3LG1, NCS1, NDNF, NDP, NDST3, NEB, NECAB3, NEFM, NEGR1, NET1, NEXN, NFATC4, NFIC, NFIX, NHS, NIBAN1, NIM1K, NKAPL, NKX3-1, NMRK2, NNMT, NOG, NOTCH2, NPC1L1, NPNT, NPTX1, NPTXR, NR1D1, NR1H3, NR2F1, NR2F2, NR4A2, NRCAM, NRK, NSG1, NT5E, NTM, NTN1, NTN4, NTNG1, NTNG2, NTRK3, NUMBL, NUPR1, NXPH4, NYNRIN, OBSCN, OLAH, OLFM2, OLFML1, OLFML2A, OLFML2B, OLFML3, OMA1, OSBPL1A, OSBPL5, OSBPL6, OSR1, OSR2, OTOF, OXER1, P2RX4, P2RX6, P3H3, P4HA2, P4HA3, PABPC1L, PACSIN1, PACSIN3, PADI2, PAG1, PAK1, PALLD, PALM2AKAP2, PALMD, PAMR1, PAPLN, PAPPA, PAQR5, PARD3, PARD6G, PARM1, PARP3, PAX8, PCBP3, PCDH18, PCDH20, PCDH7, PCDH9, PCDHGA1, PCDHGA11, PCDHGA12, PCDHGA2, PCDHGA3, PCDHGA4, PCDHGA5, PCDHGA6, PCDHGA7, PCDHGB1, PCDHGB3, PCDHGB5, PCDHGC5, PCNX2, PCOLCE, PDE4A, PDE4DIP, PDE5A, PDGFC, PDGFRA, PDGFRB, PDGFRL, PDK4, PDLIM3, PDLIM4, PDZRN3, PEDS1-UBE2V1, PEG10, PELI3, PER3, PGBD5, PGM1, PGR, PHKA1, PHLDA3, PHLDB3, PHYHD1, PIANP, PID1, PIDD1, PIF1, PIK3R2, PIP4K2C, PITX1, PKD2, PKDCC, PKNOX2, PKP1, PLA2G4A, PLA2R1, PLAAT4, PLAC9, PLAT, PLCD3, PLCE1, PLCH2, PLD6, PLEKHA4, PLEKHA6, PLEKHG4, PLEKHH2, PLEKHN1, PLOD2, PLPP7, PLPPR4, PLSCR4, PLTP, PLXDC1, PLXDC2, PLXNA4, PLXNC1, PMAIP1, PMM1, PODN, PODXL2, POLE4, POLQ, POMC, POSTN, PPARG, PPFIA4, PPFIBP2, PPL, PPM1E, PPP1R14A, PPP1R1B, PPP1R3C, PRDM8, PRG4, PRICKLE2, PRKAA2, PRKAG3, PRKCA, PRKG1, PRLR, PRPH2, PRR16, PRRT3, PRRT4, PRRX1, PRRX2, PRSS12, PRSS35, PSAT1, PSD, PSD3, PSD4, PSMB8, PSMG4, PSRC1, PTGDR2, PTGDS, PTGER2, PTGER4, PTGES, PTGFR, PTGIR, PTGIS, PTGS1, PTH1R, PTN, PTPN13, PTPN3, PTPRJ, PTPRN, PTPRO, PTPRS, PTX3, PXYLP1, PYCR1, PYGL, PYGM, PYGO1, PYROXD2, QPRT, RAB27B, RAB36, RAB3IL1, RAMP1, RANBP3L, RAP1GAP2, RAPSN, RARRES2, RASD1, RASL10B, RASL11A, RASL12, RASSF5, RBFOX1, RBM20, RCAN1, RDH10, REEP2, REM1, RET, RFLNA, RGMA, RGS17, RGS2, RGS4, RGS9, RHOD, RIPOR2, RIPOR3, RNASEL, RNF112, RNF128, RNF150, RNF175, RNF212, RNLS, ROBO2, ROBO3, ROR2, RRAD, RUNX1, RUNX2, RWDD2B, RYR1, S100A6, S1PR3, SACK1G, SAMD11, SCARA3, SCARB2, SCARF2, SCG2, SCG5, SCN2A, SCN4A, SCN4B, SCN5A, SCN7A, SCUBE3, SDC1, SDC2, SDK1, SECTM1, SEMA3A, SEMA3B, SEMA3C, SEMA3D, SEMA4D, SEMA5A, SEPTIN11, SEPTIN4, SEPTIN5, SEPTIN6, SERPINA3, SERPIND1, SERPINE1, SERPINE2, SERPINF1, SERTAD4, SESN3, SFRP1, SFRP2, SGCA, SGCD, SGCG, SGIP1, SGK1, SGMS2, SGPP1, SH3KBP1, SHANK2, SHB, SHC4, SHD, SHISA2, SHISA4, SHOX2, SHROOM3, SIDT1, SIX1, SIX2, SIX4, SLC14A1, SLC16A12, SLC16A6, SLC1A1, SLC1A3, SLC24A3, SLC29A4, SLC2A1, SLC30A10, SLC31A1, SLC37A1, SLC38A4, SLC38A6, SLC39A4, SLC39A6, SLC4A3, SLC4A4, SLC5A3, SLC6A1, SLC6A13, SLC6A15, SLC6A8, SLC6A9, SLC7A14, SLC7A5, SLC7A8, SLC8A1, SLCO2A1, SLFN11, SLITRK2, SLITRK5, SLITRK6, SLN, SMAD7, SMAD9, SMARCD3, SMIM3, SMO, SMOC1, SMPX, SMYD1, SNAI1, SNAP25, SNCAIP, SNED1, SNTA1, SNTB1, SNX32, SOBP, SOD3, SORCS2, SOWAHB, SOX9, SP110, SP140L, SPARCL1, SPATA13, SPATA18, SPATS2L, SPEG, SPIRE2, SPOCD1, SPOCK1, SPON1, SPON2, SPSB1, SPTLC3, SQOR, SRGAP3, SRGN, SRL, SRPK3, SRPX, SRPX2, SRRM3, SSC5D, SSPN, ST6GALNAC2, ST8SIA1, STAC3, STAMBPL1, STBD1, STC2, STEAP3, STK17B, STMN3, STRA6, STX1B, STXBP6, SUGCT, SUSD2, SUSD5, SVEP1, SYNC, SYNDIG1, SYNPO2, SYNPO2L, SYPL2, SYT12, SYT6, SYT7, SYTL2, SYTL3, SYTL5, TACSTD2, TAF7L, TAGLN, TAP1, TAPBPL, TAS1R1, TBC1D19, TBC1D2, TBC1D8B, TBL1X, TBX1, TBX18, TBX2, TBX4, TBX5, TBXAS1, TCEA3, TCF21, TCF7, TEAD1, TEF, TENM4, TENT5A, TENT5C, TF, TFAP2C, TFF3, TFPI2, TGFB2, TGFB3, TGFBI, THBS1, THBS2, THBS4, THRB, THSD4, TIAM2, TICAM2, TIMP1, TIMP4, TIPE3, TLCD1, TLR2, TLR3, TLR4, TLR6, TMEFF2, TMEM100, TMEM108, TMEM116, TMEM119, TMEM132D, TMEM158, TMEM171, TMEM198, TMEM200A, TMEM200B, TMEM200C, TMEM220, TMEM26, TMEM35A, TMEM38A, TMEM54, TMEM8B, TMOD1, TMSB15A, TMT1A, TMT1B, TMTC1, TNC, TNFAIP6, TNFRSF11B, TNFRSF12A, TNFRSF19, TNFRSF21, TNFSF11, TNNC1, TNNC2, TNNI1, TNNI2, TNNT1, TNNT2, TNNT3, TOX, TP63, TPBG, TPCN1, TPM2, TPPP3, TRABD2A, TRANK1, TRDN, TREM1, TREM2, TRHDE, TRIB2, TRIL, TRIM14, TRIM22, TRIM4, TRIM54, TRIM55, TRIM62, TRIM72, TRNP1, TROAP, TRPA1, TRPC4, TRPS1, TRPV4, TSPAN33, TSPYL5, TTC39B, TTC39C, TTN, TUB, TUBA8, TWIST1, TWIST2, TWSG1, TXLNB, TXNIP, TXNRD2, UAP1, UAP1L1, UBA7, UCN2, UCP2, UNC45B, USP18, USP2, UST, UTS2R, VASH2, VASN, VAT1L, VCAM1, VCAN, VDR, VEGFA, VGF, VGLL2, VGLL3, VPS37D, VSIG10L, VSTM2L, VSTM4, VWA1, WFDC1, WFIKKN1, WFIKKN2, WIPF3, WLS, WNT16, WNT5A, WNT5B, XIRP1, XIRP2, ZBTB7C, ZCCHC12, ZCCHC24, ZFHX4, ZFP3, ZIC1, ZIC2, ZIC4, ZMAT3, ZNF135, ZNF239, ZNF385A, ZNF385D, ZNF454, ZNF501, ZNF503, ZNF528, ZNF560, ZNF662, ZNF804A, ZNF843, ZP1
